Paper: PMC7923461
Source: Rummagene, which extracts columns of genes from supplementary tables. Genes are given as human symbols even where the study used another organism, and not in the table's order.

Column: 12935_2021_Article_1849.nxml--Gene_markers
Caption: characteristics of TIICs were significantly correlated to the occurrence and development of tumor tissues [2**3**]  A Correlation analysis between TUBA1C and relate genes and markers of immune cells in GEPIANormalPCD2CD3ECD19CD79AKIR2DL1KIR2DL3KIR2DL4KIR3DL1KIR3DL2KIR3DL3CD56CD66bCD11bCCR7
Genes (14): CCR7, CD19, CD2, CD3E, CD79A, CEACAM8, KIR2DL1, KIR2DL3, KIR2DL4, KIR3DL1, KIR3DL2, KIR3DL3, NCAM1, OCA2
